Paper: PMC12155757 (part 2 of 3)
Source: Rummagene, which extracts columns of genes from supplementary tables. Genes are given as human symbols even where the study used another organism, and not in the table's order.

Column: mmc1.xlsx-D30_vs_CTL_Day59-D30_vs_CTL_Day59
Genes (658): AADACL3, ABCA12, ABCA3, ABHD1, ABHD12B, ABHD15, ABHD5, ACAP1, ACE2, ACKR1, ACP2, ACSBG1, ACSS1, ADAM19, ADAM28, ADAMTS6, ADCY4, ADGRE1, ADGRE3, ADGRE5, ADGRF4, ADGRG5, ADORA2A, ADRA1A, AFF3, AGAP2, AKNA, AKR1B1, ALOX15, AMIGO3, ANKRD44, AP2A2, AP3B2, APOBEC3F, APOC1, ARHGAP15, ARHGAP17, ARHGAP25, ARHGAP4, ARHGAP45, ARHGAP9, ARHGDIB, ARHGEF2, ARHGEF6, ARL4A, ARL4D, ARRB2, ASB11, ATP13A4, ATP2A3, AWAT1, B4GALNT3, B4GALNT4, BAIAP2L1, BANK1, BATF3, BCL2L10, BCL2L11, BCL2L15, BIN2, BMF, BOK, BTLA, BTN3A2, C1QB, C1QC, C1QTNF6, CA4, CA8, CALHM5, CAMK2N1, CAMK4, CAMP, CAND2, CARD11, CARD14, CARMIL2, CARNS1, CASP3, CASS4, CBFA2T3, CBX6, CCDC146, CCDC69, CCL13, CCL17, CCL18, CCL19, CCL24, CCL26, CCL5, CCND1, CCR2, CCR3, CCR4, CCR5, CCR7, CCSER1, CD19, CD2, CD200R1, CD200R1L, CD22, CD226, CD24, CD247, CD248, CD27, CD28, CD37, CD38, CD3D, CD3E, CD3G, CD40LG, CD48, CD5, CD52, CD6, CD74, CD79B, CD80, CD84, CD8A, CD96, CDH1, CDKN2A, CDKN2B, CDS1, CEP85L, CFAP92, CFP, CHMP4C, CHN2, CHRNA9, CHST11, CIITA, CISH, CKB, CLCN4, CLDN1, CLEC10A, CLEC2D, CLEC4C, CLIC2, CLSTN2, CLTCL1, CMKLR1, CNR2, COL4A3, COL4A5, COL4A6, COL6A1, COL6A5, COL6A6, COPZ2, CORO1A, CORO7, COTL1, CPA4, CPT1B, CPVL, CR1, CR2, CRACR2A, CRIP1, CSF1R, CSF2RB, CSK, CTLA4, CTSC, CTSS, CXCR3, CXCR4, CYSLTR1, CYSLTR2, DAPK1, DDHD1, DDIT4L, DENND1B, DENND1C, DENND4B, DHCR24, DKK1, DNAH12, DNER, DOCK2, DOK3, DPEP2, DSG3, DSP, E2F7, EBI3, EFNB2, EHBP1L1, ELF4, ELMO1, ELOVL4, EMILIN2, EML6, ENC1, ENPP2, EOMES, EPCAM, EPDR1, EPX, ERRFI1, ERVMER34-1, ESRP1, ETS1, EVA1A, EVI2B, EVL, EXOC3L4, F2R, F2RL1, F5, FAM117A, FAM13C, FAM78A, FCGR2B, FCMR, FCRL1, FCRL3, FCRL5, FCRLA, FDXACB1, FERMT3, FFAR3, FGD3, FGL2, FHL3, FKBP4, FKBP5, FLI1, FMNL1, FOXO3, FST, FTL, FUT7, GAB3, GALNT15, GAPT, GAREM1, GATA1, GATA2, GCSAML, GFI1, GFI1B, GIMAP7, GJB4, GLB1L2, GLB1L3, GMIP, GNG2, GPCPD1, GPER1, GPR132, GPR155, GPR171, GPR174, GPR34, GPR35, GPR55, GPR87, GPSM3, GRAMD1B, GRAMD1C, GRAP2, GRB7, GRHL1, GRK6, GSDME, GUCY1A1, GUCY1B1, GZMB, GZMK, HABP4, HAPLN3, HDAC9, HECTD2, HHIPL1, HMGA2, HMGCR, HOOK1, HPS1, HPS3, HR, HRH2, HSD17B6, HVCN1, ICOS, IDH2, IFFO1, IFITM10, IGFLR1, IKZF1, IKZF3, IL10RA, IL13, IL13RA2, IL1RN, IL20RA, IL2RA, IL2RB, IL2RG, IL4I1, IL5RA, IL6R, INHBB, INPP4B, INPP5D, IPCEF1, IPMK, IRAG2, IRF4, IRF8, IRX3, ISM1, ITGA2, ITGAL, ITGB7, ITK, JAK3, JAKMIP1, JCHAIN, JPH2, KCNAB2, KCNB2, KCNH3, KDSR, KIF21A, KIF21B, KLC3, KLF2, KLHDC8B, KLHL6, KLRB1, KLRG1, KLRK1, KMO, KRT5, KRT79, LAG3, LAMB1, LAMC2, LAMP3, LAT, LAT2, LAX1, LCA5L, LIMD2, LPL, LRATD1, LRP4, LTB, LTBP2, LY9, LYL1, MACC1, MAL2, MAP1S, MAP2K6, MAP4K1, MAP7, MAPK13, MBOAT2, MC5R, MCTP1, MEDAG, MEOX1, MFSD12, MGAT3, MMP25, MMP28, MOSPD2, MPP3, MRLN, MROH7, MS4A1, MSMO1, MYCT1, MYLIP, MYOZ3, MZB1, NAGA, NAT9, NCF1, NCF2, NECTIN4, NEU3, NEURL2, NFAM1, NFKB2, NFKBIE, NHLRC3, NIBAN3, NINJ1, NIPAL1, NLRC3, NLRP3, NNMT, NOL4L, NR1D2, NR1H3, NRROS, NSG1, NTRK1, NUP210, OSBPL11, OXCT1, OXER1, P2RY10, P2RY13, P2RY14, PACC1, PACS1, PADI2, PARD6B, PARVG, PC, PCDH1, PCDH17, PDCD1LG2, PDE10A, PDE4B, PDE6H, PDIA5, PDZK1, PEG10, PEPD, PER3, PHACTR1, PID1, PIK3R6, PIM2, PITPNM1, PKN1, PLA2G2D, PLCB2, PLCG2, PLCL2, PLD4, PLEKHG1, PLXND1, PNLIPRP3, POSTN, PPM1J, PPM1M, PPP1R9B, PRAM1, PREX1, PRF1, PRKCB, PRKCQ, PROCR, PSAPL1, PSD4, PSTPIP1, PTAFR, PTGIR, PTP4A3, PTPN22, PTPN6, PTPN7, PTPRC, PTPRCAP, PTX3, PYHIN1, RAB20, RAB30, RAB37, RAB3B, RAB44, RAC2, RAMP1, RAMP3, RAPGEF1, RARB, RASA4B, RASAL3, RASGRF2, RASGRP1, RASGRP2, RASGRP4, RASSF2, RASSF5, RCSD1, RDH12, RELT, REM1, RFLNB, RHBG, RHOF, RHOH, RILPL2, RIN3, RINL, RIPOR1, RIPOR2, RND3, RPP25, RTKN, RUNX3, RXRG, S100P, S1PR4, SACK1C, SAMD3, SAMSN1, SASH3, SCIMP, SCML2, SCML4, SCN1B, SDC1, SDC3, SDR16C5, SDR42E1, SEL1L3, SELL, SELP, SELPLG, SEMA4A, SEPTIN1, SERPINA1, SERPINB5, SERTM1, SFMBT2, SFRP1, SH2B3, SH2D1A, SH2D2A, SH2D3C, SH3TC2, SH3YL1, SHISA4, SIPA1, SIPA1L2, SIT1, SKAP1, SLA2, SLAMF1, SLAMF6, SLAMF7, SLC18B1, SLC1A3, SLC24A2, SLC29A3, SLC2A6, SLC30A2, SLC38A12, SLC43A2, SLC44A5, SLC46A3, SLC5A6, SLFN12L, SMAP2, SNTA1, SNTB1, SNX20, SOCS1, SORL1, SP140, SPI1, SPN, SPOCK2, SPOCK3, SPP1, SPTLC3, SPTSSB, SRGAP1, SRSF12, ST6GAL1, ST6GALNAC2, STAC3, STAP1, STARD8, STAT4, STAT5B, STK10, SUCNR1, SULT1E1, SUSD1, SYK, SYNGR2, SYNPO, TACSTD2, TAF4B, TAGAP, TAL1, TARM1, TBC1D10C, TBX21, TEF, TESPA1, TEX35, TFCP2L1, TGFA, THEM6, THEMIS, THEMIS2, TIGIT, TIPE2, TIPE3, TJP2, TLCD1, TLCD5, TLR10, TMC8, TMEM156, TMEM176A, TMEM176B, TMEM243, TMEM37, TMEM45A, TMEM91, TMPRSS7, TNFRSF11A, TNFRSF14, TNFRSF18, TNFRSF4, TNFSF11, TNFSF13, TRAF1, TRAF3IP3, TREML2, TRERF1, TRHDE, TRIM35, TRNP1, TRPV2, TSPAN32, TSPAN6, TSPOAP1, TTC24, TTLL2, TUBB2A, TYRO3, UAP1L1, UBASH3A, UCK2, UCP2, UNC13D, USHBP1, VSTM1, WAS, WDFY4, WWC1, XRRA1, ZBTB18, ZBTB32, ZFP28, ZNF423, ZNF831, ZNRF3, ZRSR2, ZSWIM5

Column: mmc1.xlsx-D100_vs_CTL_Day59-D100_vs_CTL_Day59
Genes (690): AADACL3, ABCA12, ABCA7, ABHD5, ABI3BP, ACAP1, ACER1, ACKR2, ACOT11, ACP2, ACSBG1, ACSM3, ACSS1, ACTA2, ADA, ADAM19, ADAMTS6, ADCY7, ADGRE3, ADGRE5, ADGRG5, ADORA2A, ADTRP, AFF3, AGAP2, AHSP, AKNA, AKR1B1, ALDH8A1, ALOX15, ALOX5, AMIGO3, ANGPTL2, ANKRD33B, ANKRD44, ANTKMT, AOX1, APOBEC3G, APOBEC3H, ARHGAP15, ARHGAP17, ARHGAP25, ARHGAP4, ARHGAP45, ARHGDIB, ARHGEF2, ARHGEF6, ARID5A, ARL4C, ARL4D, ARRB1, ARRB2, ARSB, ASPRV1, ASTN2, ATF5, ATP13A4, ATP2A3, AWAT1, AXDND1, B2M, B4GALNT4, BANK1, BATF3, BCAR3, BCL2L10, BCL2L11, BCL2L15, BDNF, BIN2, BMF, BTLA, BTN3A1, BTN3A2, C1QB, C1QC, C2CD2L, CA4, CABP5, CALHM5, CALHM6, CAMK2N1, CAMK4, CAMTA2, CARD11, CARMIL2, CARNS1, CASS4, CBFA2T3, CBX6, CCDC136, CCDC146, CCDC183, CCDC69, CCDC88B, CCDC88C, CCL13, CCL17, CCL18, CCL19, CCL24, CCL26, CCL5, CCR3, CCR4, CCR5, CD19, CD2, CD200R1L, CD22, CD226, CD24, CD247, CD248, CD27, CD28, CD300LB, CD37, CD38, CD3D, CD3E, CD3G, CD40LG, CD5, CD52, CD6, CD7, CD74, CD79B, CD83, CD84, CD8A, CD96, CDKL1, CDKN2B, CDS1, CERS3, CFAP70, CFP, CHMP4C, CHN2, CHRNA5, CHRNA9, CHST11, CIDEA, CIITA, CISH, CKB, CLCN4, CLCN6, CLEC10A, CLEC2D, CLEC9A, CLIC2, CLMP, COL15A1, COL4A5, COL5A3, COL6A1, COL6A5, COL6A6, CORO1A, CORO7, COTL1, CPA4, CPE, CR1, CR2, CRACR2A, CRIP1, CSF1R, CSF2RB, CSK, CTDNEP1, CTLA4, CTRL, CTSC, CTSS, CTSW, CXCL12, CXCR3, CXCR4, CXCR6, CYS1, CYSLTR1, CYSLTR2, CYTIP, DAPK1, DBP, DDIT4L, DENND1C, DENND4B, DHRS4, DKK1, DNER, DNM1, DOCK2, DOCK8, DOK2, DPY19L3, DSEL, DSG3, DZIP1, EBI3, EBP, EHBP1L1, ELF4, ELMO1, ELOVL3, ELOVL4, ENPP2, EOMES, EPX, ERAP1, ETS1, EVA1A, EVI2B, EVL, EXOC3L4, F5, FAAH2, FAM117A, FAM13C, FAM78A, FAR2, FCMR, FCRL1, FCRL3, FCRL5, FCRLA, FDXACB1, FERMT3, FFAR3, FGD2, FGD3, FHL3, FKBP4, FMNL1, FNBP1, FOXO3, FOXRED2, FST, GAB3, GALNT15, GAPT, GATA1, GATA2, GFI1, GFI1B, GIMAP7, GK5, GLB1L3, GMIP, GNG2, GPER1, GPR132, GPR171, GPR174, GPR18, GPR34, GPR35, GPR55, GPR87, GPSM3, GRAMD1B, GRAMD1C, GRAP2, GRB7, GRK2, GRK6, GRTP1, GSDME, GUCY1A1, GUCY1B1, GZMB, GZMK, HDAC9, HDC, HEBP2, HHIPL1, HMGA2, HMGCR, HMGCS1, HMGCS2, HOOK1, HPS1, HPS3, HSD11B1, HSD17B12, HSD17B6, HSF4, HSH2D, HVCN1, ICOS, IDE, IFFO1, IFNE, IFRD1, IGDCC4, IGFLR1, IGSF6, IKZF1, IKZF3, IL10RA, IL12RB1, IL13, IL20RA, IL27RA, IL2RA, IL2RB, IL2RG, IL4I1, IL5RA, IL6R, INHBB, INPP4A, INPP4B, INPP5D, IPCEF1, IQSEC1, IQSEC2, IRAG2, IRF4, IRF8, ITGA4, ITGAL, ITGAX, ITGB7, ITK, JAK3, JAKMIP1, JCHAIN, JPH2, KCNAB2, KCNH3, KCNIP3, KCNQ1, KIF21B, KLC3, KLF2, KLHDC8B, KLHL6, KLRC1, KLRD1, KLRK1, KMO, LAG3, LAMB1, LAMP3, LARGE2, LAT, LAT2, LCP2, LDAH, LFNG, LGALS9, LILRB4, LIMD2, LIPC, LIPM, LMTK3, LRATD1, LRRC20, LSP1, LTB, LY9, LYL1, MAL2, MAN2B1, MAP1S, MAP3K14, MAP3K9, MAP4K1, MAP7, MAPK13, MAST3, MBOAT2, MC5R, MEDAG, MEOX1, MFSD12, MGAT3, MKRN2OS, MMP25, MMP28, MOB3A, MOSPD1, MREG, MS4A1, MSMO1, MYADM, MYLIP, MYO1G, MYO9B, MZB1, NAGA, NAT9, NCF1, NCF2, NDP, NEURL1, NEURL1B, NFAM1, NFATC1, NFKB2, NFKBID, NFKBIE, NHSL2, NIBAN3, NINJ1, NIPAL1, NKG7, NLRC3, NLRC5, NMT2, NNMT, NOL4L, NPAS2, NR1D2, NR1H3, NRROS, NSG1, NTRK1, NUP210, OLFM2, OSBPL11, OXCT1, OXER1, P2RY10, P2RY12, P2RY13, P2RY14, PACC1, PACS1, PADI2, PARVG, PCDH1, PCDHGB1, PDE4A, PDE6H, PDGFB, PDIA5, PDZK1, PEG10, PEPD, PER2, PER3, PHACTR1, PHF12, PID1, PIK3CD, PIK3R5, PIK3R6, PIM2, PIP5K1C, PITPNM1, PKHD1L1, PKN1, PLA2G2D, PLBD2, PLCB2, PLCG2, PLD4, PLEKHG2, PLEKHO1, PLEKHO2, PLTP, PLXND1, PNLIP, PNLIPRP1, PNLIPRP3, POSTN, PPIF, PPM1J, PPM1M, PPP1R9B, PRAM1, PREX1, PRF1, PRKCB, PRKCQ, PROCR, PSAPL1, PSMB9, PSTPIP1, PTAFR, PTGIR, PTP4A3, PTPN22, PTPN6, PTPN7, PTPRCAP, PTTG2, PTX3, PVRIG, PYHIN1, RAB37, RAB44, RAC2, RAI14, RAMP1, RAP1GAP2, RAPGEF1, RARA, RASAL3, RASGRF2, RASGRP2, RASGRP4, RASSF2, RASSF5, RCSD1, RDH11, RDH12, RELN, RELT, RET, RFLNB, RGS19, RHBG, RHOF, RILPL2, RIN3, RINL, RIPOR1, RIPOR2, RND3, RNF128, RPP25, RPS6KA5, RUNX3, S1PR4, SACK1B, SAMD3, SC5D, SCAND3, SCARF1, SCD, SCIMP, SCML4, SDC3, SDR16C5, SDR42E1, SEL1L3, SELENON, SELL, SELP, SELPLG, SEMA4A, SEPTIN1, SERPINB12, SERPINB2, SERPINB9, SERTM1, SETD1B, SFMBT2, SFRP1, SGSH, SH2B3, SH2D1A, SH2D2A, SH2D3C, SHISA4, SHKBP1, SIPA1, SIPA1L2, SIRPA, SIT1, SKAP1, SLA2, SLAMF1, SLAMF6, SLAMF7, SLC10A5, SLC12A7, SLC15A3, SLC17A9, SLC18B1, SLC1A3, SLC24A2, SLC27A5, SLC29A3, SLC2A6, SLC38A12, SLC38A7, SLC43A2, SLC44A5, SLC46A3, SLC6A6, SLC8A1, SLFN12L, SMAP2, SNX20, SNX8, SOAT1, SOCS1, SORBS3, SORL1, SP140, SPI1, SPINK5, SPN, SPNS2, SPOCK2, SPP1, SPTLC3, SPTSSB, ST6GAL1, STAP1, STARD8, STAT2, STAT4, STAT5B, STEAP1, STK10, SUCNR1, SUSD1, SYK, SYNGR2, TAGAP, TAL1, TAPBP, TBC1D10C, TBX21, TCEAL7, TEF, TEX35, TFCP2L1, THEMIS, THEMIS2, THY1, TIGIT, TIPE3, TLCD5, TLR10, TMC8, TMEFF1, TMEM125, TMEM156, TMEM176A, TMEM176B, TMEM45A, TMEM94, TNFRSF14, TNFRSF18, TNFRSF4, TNFSF13, TOM1L1, TOR2A, TOX, TPCN2, TPRKB, TRAF3IP3, TREML2, TRERF1, TRIM35, TRIM9, TRMT10A, TRPV2, TSPAN33, TSPOAP1, TTYH3, TUBB2A, TYRO3, UAP1L1, UBA7, UBASH3A, UCK2, UCP2, UNC13D, VAMP5, VASP, VEPH1, VSTM1, WDFY4, WIPF1, XCL1, XCR1, XKRX, YOD1, ZBP1, ZBTB32, ZBTB46, ZFP28, ZNF366, ZNF423, ZNF485, ZNF541, ZNF831, ZSWIM5, ZYX

Column: mmc1.xlsx-2_Arms_Day34_in_human-2_Arms_Day34_in_human
Genes (819): AADACL3, ABCA3, ABHD15, ABHD5, ACACA, ACAP1, ACAT2, ACSBG1, ACSM3, ACSS1, ACTN3, ADA, ADAM19, ADAM23, ADAP1, ADCY5, ADCY7, ADGRE1, ADGRE2, ADGRE5, ADGRG5, ADORA1, ADORA2A, ADRA1A, AGAP2, AIM2, AJUBA, AKAP5, AKNA, AKR1B1, AKR1C1, ALDH1A2, ALOX15, ALOX5, AMIGO2, AMIGO3, ANKRD44, AOAH, AP1S2, AP2A2, APOBEC3A, APOBEC3C, APOBEC3F, APOBEC3G, APOBEC3H, APOBR, APOC1, APOL2, APOL4, APOL6, ARHGAP15, ARHGAP25, ARHGAP26, ARHGAP30, ARHGAP31, ARHGAP4, ARHGAP9, ARHGDIB, ARHGEF2, ARHGEF6, ARID5A, ARL11, ARL4C, ASAP1, ASTN2, ATP13A5, ATP2A3, AWAT1, AXDND1, B2M, B4GALNT4, BAG2, BANK1, BATF, BATF3, BCL2L11, BCL2L14, BCL2L15, BIN2, BIRC3, BMPER, BST2, BTC, BTK, BTLA, BTN2A2, BTN3A1, BTN3A2, C1QA, C1QB, C1QC, C1QTNF6, C2CD2L, CA4, CA6, CABP5, CALB2, CAMK2N1, CAMK4, CAMTA2, CARD11, CASP10, CASP3, CASS4, CAT, CBFA2T3, CCDC69, CCDC88B, CCDC88C, CCL11, CCL13, CCL17, CCL18, CCL19, CCL22, CCL24, CCL26, CCL5, CCND1, CCND3, CCR2, CCR3, CCR4, CCR5, CCR7, CCSER1, CD19, CD2, CD200R1, CD200R1L, CD22, CD226, CD247, CD27, CD274, CD28, CD300LF, CD33, CD37, CD38, CD3D, CD3E, CD3G, CD40, CD40LG, CD48, CD5, CD52, CD53, CD6, CD69, CD7, CD74, CD79B, CD80, CD84, CD8A, CD96, CDC42SE2, CDKN2B, CDS1, CERS4, CFP, CHDH, CHMP4C, CHN2, CHRNA9, CHST11, CHST13, CIITA, CISH, CKB, CLCN6, CLEC10A, CLEC2D, CLEC3B, CLEC4C, CLEC9A, CLIC2, CLNK, CLU, CNPY3, COL21A1, COL4A5, COL6A1, COL6A5, COL6A6, CORO1A, CORO7, COTL1, CPE, CPVL, CR1, CR2, CRACR2A, CRACR2B, CRAT, CRIP1, CRTAM, CSF1R, CSF2RB, CSK, CST3, CST6, CST7, CTLA4, CTSC, CTSH, CTSS, CTSW, CXCL10, CXCL11, CXCL16, CXCL9, CXCR3, CXCR4, CXCR6, CYSLTR1, CYSLTR2, CYTH1, CYTIP, CYTL1, DAPK1, DCANP1, DCLRE1B, DDAH1, DDX60, DENND1A, DENND1B, DENND1C, DENND4A, DGAT2, DHCR24, DKK1, DKK3, DMXL2, DNASE1L3, DOCK10, DOCK2, DOCK8, DOK2, DOK3, DPEP2, DPYD, DSE, DSEL, DTX3L, DYNLT2, DZIP1, EBP, EFNB2, EHBP1L1, ELF4, ELMO1, ELOVL3, ELOVL4, ELOVL6, EMILIN2, ENG, ENPP2, EOMES, EPX, ERAP1, ERAP2, ERVMER34-1, ETS1, ETV5, EVI2B, EVL, EXOC3L4, F2RL1, F5, FA2H, FAM78A, FAR2, FASN, FCER1A, FCGR2B, FCMR, FCRL1, FCRL3, FCRLA, FERMT3, FFAR3, FGD2, FGD3, FGD4, FGFBP1, FGL2, FGR, FLG2, FLI1, FLVCR2, FMNL1, FNBP1, FOXC1, FST, FUT7, FZD3, FZD8, GAB2, GAB3, GALNT15, GALT, GAN, GAPT, GATA1, GATA2, GBP2, GBP6, GCSAM, GCSAML, GDF10, GFI1, GGT6, GIMAP1, GIMAP2, GIMAP4, GIMAP6, GIMAP7, GIMAP8, GIT2, GJD3, GK5, GLB1L2, GLB1L3, GLDC, GMIP, GNLY, GPAM, GPLD1, GPR132, GPR141, GPR155, GPR171, GPR174, GPR18, GPR34, GPR35, GPR55, GPR68, GPR82, GPSM3, GRAMD1B, GRAMD1C, GRAP2, GRB2, GREM2, GRHL1, GSAP, GSDMD, GSTA4, GZMA, GZMB, GZMH, GZMK, HAVCR2, HCK, HCST, HDC, HHIPL1, HLX, HMGA2, HMGCR, HMGCS1, HP, HPS3, HRH1, HSD17B13, HSD17B6, HSH2D, HVCN1, ICAM1, ICAM3, ICOS, IDO1, IFFO1, IFITM1, IFNG, IFRD1, IFT56, IGFLR1, IKZF1, IKZF3, IL10, IL10RA, IL12RB1, IL13, IL13RA2, IL15, IL15RA, IL17RB, IL18BP, IL18R1, IL21, IL21R, IL27RA, IL2RA, IL2RB, IL2RG, IL4I1, IL6R, IL7R, INPP4B, INPP5D, INSL4, IPCEF1, IQGAP2, IRAG2, IRF1, IRF2, IRF4, IRF5, IRF7, IRF8, IRF9, ITGA4, ITGAL, ITGAX, ITGB2, ITGB7, ITGBL1, ITK, JAK2, JAK3, JAKMIP1, JCHAIN, KCNA3, KCNAB2, KCTD15, KIF21B, KLC3, KLF2, KLHL6, KLRB1, KLRC1, KLRD1, KLRF1, KLRG1, KLRK1, KMO, KRT18, KRT79, LAG3, LAMB1, LAMP3, LAT, LAT2, LAX1, LCP1, LCP2, LEP, LFNG, LGALS3BP, LGALS9, LILRA4, LIMD2, LIME1, LITAF, LNX1, LPL, LRRC8C, LTB, LY9, LYL1, LYN, LYZ, MAFB, MAFF, MAN1A1, MAN1C1, MAN2B1, MAP1S, MAP3K14, MAP4K1, MARVELD2, MC5R, MCTP1, MECR, MED12L, MEIOB, MEOX1, MFSD12, MGLL, MMP12, MMP25, MMP9, MOB3A, MPEG1, MPP3, MRC1, MS4A1, MSL3, MSMO1, MTMR7, MYD88, MYEOV, MYO1G, MZB1, N4BP1, NAAA, NABP1, NAGA, NALCN, NAV3, NCF1, NCF2, NCR1, NFAM1, NFE2, NFKB2, NFKBID, NFKBIE, NHERF1, NHLRC3, NINJ1, NIPAL1, NKG7, NKX1-2, NLRC3, NLRC5, NR1H3, NRROS, NSG1, NTM, NTNG1, NTRK1, NUB1, NUDT11, NUP210, OAZ3, OXER1, P2RY10, P2RY11, P2RY12, P2RY13, P2RY14, PANK1, PARP11, PARP12, PARP14, PARP15, PARP8, PARVG, PC, PCDH18, PCDHGB1, PDCD1, PDCD1LG2, PDGFB, PDIA5, PDZK1, PEG10, PEX11A, PHEX, PID1, PIK3R5, PIK3R6, PIM2, PIP5K1C, PITPNM1, PLA2G2D, PLA2G4C, PLA2R1, PLAC8, PLCB2, PLCG2, PLD4, PLEKHO1, PLEKHO2, PLXND1, PNLIPRP1, PNLIPRP3, PNPLA5, POSTN, POU2AF1, POU2F2, PPEF1, PPM1J, PPM1M, PPP1R18, PPP1R9B, PRAM1, PRCP, PREX1, PRF1, PRKCB, PRKCD, PRKCQ, PRSS57, PSD4, PSMB10, PSMB8, PSMB9, PSME1, PTAFR, PTGFR, PTGIR, PTHLH, PTPN1, PTPN2, PTPN22, PTPN5, PTPN6, PTPN7, PTPRC, PTPRCAP, PTPRE, PTX3, PVRIG, PYHIN1, RAB37, RAB44, RAC2, RAMP1, RAPGEF1, RARA, RASA4B, RASAL3, RASGRP1, RASGRP2, RASGRP4, RASL10B, RASSF2, RASSF4, RASSF5, RCSD1, RELN, RFTN1, RGL1, RGS19, RGS9, RHOF, RHOG, RHOH, RILPL2, RNASEL, RND3, RNF13, RNF19B, RNF213, RNF43, RPS6KA6, RTKN, RTP4, RUNX3, S100B, S1PR4, SAMD3, SAMSN1, SASH3, SCAND3, SCARF1, SCD, SCIMP, SCML4, SDC3, SDR16C5, SECTM1, SELL, SELP, SELPLG, SEMA4A, SEMA4D, SERPINA1, SERPINB10, SERPINB9, SFMBT2, SH2B2, SH2B3, SH2D1A, SH2D1B, SH2D2A, SH3TC1, SH3TC2, SIGLEC6, SIPA1, SIRAL2, SIT1, SKAP1, SLA, SLA2, SLAMF1, SLAMF6, SLAMF7, SLAMF8, SLC12A7, SLC16A7, SLC1A3, SLC25A48, SLC27A2, SLC2A6, SLC38A12, SLC38A6, SLC43A2, SLC46A3, SLC5A9, SLC8A1, SLCO2B1, SLFN12L, SMAP2, SMPDL3A, SNX20, SOAT1, SOCS1, SORL1, SP110, SP140, SPI1, SPN, SPOCK2, SPRY2, SRGN, SSH2, ST3GAL1, ST6GAL1, STAP1, STARD13, STARD8, STAT2, STAT4, STK10, SUCNR1, SUSD1, SVEP1, SYK, SYNGR2, SYTL5, TAF4B, TAGAP, TAP1, TAP2, TAPBP, TAPBPL, TARM1, TBC1D10C, TBX21, TBXAS1, TCEAL7, TESPA1, TGM2, THEMIS, TIGIT, TLR10, TLR6, TM4SF19, TM7SF2, TMC8, TMEM120A, TMEM140, TMEM156, TMEM17, TMEM176A, TMEM176B, TMEM37, TNFAIP2, TNFAIP8, TNFRSF14, TNFRSF18, TNFRSF1B, TNFRSF4, TNFRSF6B, TNFSF11, TNFSF13, TNFSF13B, TNFSF14, TNIK, TOX, TRAF1, TRAF3IP3, TRANK1, TREML2, TRERF1, TRIM2, TRIM38, TRPV2, TSPAN32, TSPAN33, TSPAN6, TTYH3, TUFT1, UBA7, UBASH3A, UBD, UBE2L6, UNC13D, USP44, VAMP5, VASP, VILL, VIT, VOPP1, VSTM1, WAS, WASF3, WDFY4, WIPF1, WNK3, WNT2, XCL1, XCR1, XG, XK, XKRX, ZBP1, ZBTB32, ZBTB46, ZC3H12D, ZFP28, ZNF267, ZNF317, ZNF366, ZNF502, ZNF672, ZNF831, ZNF850, ZNFX1, ZRSR2, ZYX
